Paper: PMC4290788
Source: Rummagene, which extracts columns of genes from supplementary tables. Genes are given as human symbols even where the study used another organism, and not in the table's order.

Column: 1755-8794-7-S3-S3.nxml--Gene
Caption: for the statistics. The top 20 genes for each subtype are given in Table **5**  Top 20 genes for the four thyroid cancer subtypes as extracted from the literatureGENECALCARETSSTTGCEACAM3GASTCEACAM19CHGAPOMCTXKENO2NTRK1RASA1TP53EGFRELLAKT1KDRSSTR1BCL2
Genes (25): STIM1, CDK2, CD14, AFP, PRKAA2, PCSK2, STAT5A, STMN1, LMOD1, THY1, ETS1, TRHR, TNFRSF10B, ENO2, ALB, AOC1, P4HB, SLC2A3, APOE, YY1, HBEGF, SNAP25, SHBG, CTLA4, SYP

Column: 1755-8794-7-S3-S3.nxml--Gene_1
Genes (22): GNA11, KLF4, FH, EPAS1, COX6A1, CLDN3, ADA, TAT, TSHZ3, MAP3K5, HYOU1, FKBP4, RAPGEF3, MLN, MUC5B, WNT7A, APOD, VCP, NQO2, MAPK10, NDRG4, MELTF

Column: 1755-8794-7-S3-S3.nxml--PTC
Genes (20): MET, HBE1, NCOA4, RET, TG, AKT1, TP53, TSHB, NKX2-1, LGALS3, VEGFA, KRT19, PTCH1, TSHR, NTRK1, CCDC6, RASA1, BRAF, MAPK1, PPBP

Column: 1755-8794-7-S3-S3.nxml--FTC
Genes (20): SLC5A5, EGFR, TG, CDKN1A, RASA1, RET, TXK, TP53, PAX8, VEGFA, BCL2, PPARG, CALCA, CCND1, PARP1, VIM, CASP3, AKT1, BRAF, NKX2-1

Column: 1755-8794-7-S3-S3.nxml--Unnamed_5
Genes (20): TP53, TSHR, RET, LGALS3, PTEN, TPO, AKT1, BRAF, PPBP, TG, TSHB, EGFR, EGF, RASA1, PPARA, CALCA, PPARG, NKX2-1, PAX8, KRT19

Column: 1755-8794-7-S3-S3.nxml--Unnamed_7
Genes (20): CEACAM19, RASA1, NTRK1, GAST, KDR, CEACAM3, TG, CHGA, RET, EGFR, TXK, SSTR1, SST, AKT1, BCL2, ENO2, ELL, TP53, CALCA, POMC

Column: 1755-8794-7-S3-S3-S4.xlsx-PTC-SYMBOL
Caption: ranked gene lists for each subtype as discussed in the Methods section (see Table **4**)  Additional File 4Text-mined gene results. The .xlsx (Excel) file contains the text mining results for TC-related genes. The file contains a mapping between TC-related documents and their associated genes, categorized by subtypes  Click here for file
Genes (1189): SHANK1, SCN9A, IGSF3, CCNE2, CD82, RAD52, SNAI1, EIF2AK2, CYP21A2, LIMD2, BEX3, TYMS, PSMD8, DIO3, HNF1B, FOXA1, EPOR, HDAC8, TIMP2, KIT, NHLH1, HMGB1, CYBB, AR, TTF1, CKS2, TINF2, MUC5B, PERP, CASP3, TGIF1, TRDMT1, CCR6, TPPP, APCDD1, RAC1, GALE, TGM4, ESCO1, CD4, NELL2, LIPC, GOLGA5, SERPINE1, LBR, KRT13, SORBS2, GLUL, GNAQ, PARK7, SPP1, CCNA2, ICAM1, ADAT2, BRD2, FANCA, CCDC6, TRAF3IP2, VIPR1, GUSB, CCNB1, LMNA, EPHB4, SRGAP1, TXK, ABL1, ITGAL, TNFRSF10B, MMP16, PRKCA, HMBS, SERPINA3, KAT5, PTGES, CCAR2, RABGEF1, ADRA1B, SLC25A6, CMAS, FCGR1A, SMAD4, MMP2, ID1, APP, ANGPT2, HBA2, TRAK2, UGT1A1, ALK, HSD17B7, SLA, TG, IMMP2L, POU6F2, ITK, MYC, MST1, DEPTOR, GPX1, MMP14, BET1, IGF2BP3, ANGPT1, RARA, FN1, DNAJC5, TLR2, FUT1, TRG, CSF2, CLEC3B, TNFRSF6B, ANXA2, STS, BAZ1B, BCL2L1, KRT74, CGB5, PTGIS, CCND1, MAPRE3, TK1, HLA-DPA1, TNFRSF1A, SLC5A8, CLDN3, GEN1, TXNRD2, EDN1, CCNA1, PSME2, CXCL14, MMP7, HLA-DQB3, BSG, HOPX, BHLHE22, TNFSF11, CDX2, CKB, FUS, ATRAID, TP63, PTCH2, ABCG2, MT1X, MAP2K2, GBA1, EPS8, PIK3R1, RXRA, SFRP1, CTF1, FAP, GSTP1, PSMD9, CTSD, TERF2, MAPK8, PDPN, NOTCH1, DES, FAS, FEV, FOXA2, RUNX1, PLD2, EPX, TMPO, SAP30BP, NAMPT, CTNNB1, EIF2AK3, ASAH1, BMP6, FHIT, APAF1, MTPN, RAD51D, HNF1A, TYRP1, PDGFRA, ICAM2, ECE1, NIBAN1, PIK3CB, STAT1, LRP5, RBL2, HBE1, TEC, IL1R1, NPNT, BPNT1, ITGA2, H2AX, NOB1, GRB10, TPM3, SFTPB, UTS2R, NGF, SMAD2, SHC3, TRAF6, NDRG2, EGFR, POMC, IRF1, FOS, COPS5, DOCK10, SLC25A5, PDGFRB, PRDX1, RPSA, TYR, TBX22, POU5F1, VWF, CD27, IL1RAP, EIF4E, APEX1, NDRG4, GABBR2, RHOD, SRI, NKX2-1, NUDT6, CADM1, SNAPC4, NXPH2, ACD, PDZRN4, TBXAS1, HOOK3, HSPG2, NME2, CRK, HBA1, SGSM3, CALM3, CASP9, PITX2, IGFBP3, HLA-B, SDC1, PIN1, TRAF2, TOP2A, NPR1, NFKB1, RAB40AL, TJP1, F9, CDKN1B, HSPA5, AHR, LDHB, MUL1, AFAP1L2, SLCO4A1, TLR4, OGFR, CNR2, CRH, IFI27, GRK2, MCM3, KTN1, ERBB3, CALCA, TRHR, DIO2, CDC7, FCGR3A, TLX3, ERC1, PTPRJ, SLC26A4, TES, S100A11, TKTL1, NINJ1, STK3, ITGB1, STAT3, LMNB2, TENM1, CDK2AP2, PPP5C, CLTA, CD74, CLDN7, IL2, PAX1, CIB1, RB1, CBX5, CAMK2N1, KLK7, NRG1, WWTR1, JUP, TNF, SLC2A1, MCAT, JAK1, EPHA8, LPO, SMN1, TMSB10, MAPK13, SERPINA5, BCL2A1, NOS2, CALCB, CCR7, PRDX6, AURKB, SPN, CHPT1, FGFR4, NEUROD1, GNAS, ROR2, PAX8, WNT1, IL2RA, NEK4, ABCC1, PRL, CDCA5, CDCA7L, GCHFR, BTD, CLDN10, ANXA11, PRH2, EFNA5, FOXP3, ERVW-1, TLR5, HADH, RAB27A, MAN2B1, IRS2, TPSAB1, SYT2, TGFB3, CDK7, PPARA, SCEL, RXRG, TNFRSF8, FLT1, EPCAM, RNASE4, TPR, C6orf15, SLC5A5, GNPTAB, BAD, CD8A, SLC4A3, PHKG2, DKK1, PIAS3, URB1, TIMP1, GTF2H2, TUSC3, PKIA, DIO1, IRAK1, RHOT2, RACK1, PDLIM3, PDGFB, NIM1K, CCN1, EMP1, DCTN6, MBD1, MAMLD1, SSTR2, ENO2, VCAM1, EPHB6, TXNRD1, TGM2, TAF1, DPP4, DICER1, HLA-DRB4, PLD1, RAG2, ACE, DUOX2, KRT16, PPBP, GSTT1, NRCAM, EGF, PTGFR, CASP8, COMP, RAPGEF4, PLOD1, HRH4, MT1G, LPAR2, CD44, CHGA, JUN, LDLR, ABCE1, GZMM, IL6R, KAT2B, SMARCB1, PMCH, CAT, DPP7, LEF1, FOXE1, PEBP1, MNAT1, CDKN2B, SCG2, CCR3, MYCN, KHDRBS3, XRCC2, GFAP, CCL19, CD1A, HARS1, GPC3, CST6, CHKB, DUSP5, PRKAA1, EYA1, GSTA2, PRDX2, ADORA2A, CXCL12, KRT17, MUC5AC, RTKN, DUSP6, NRAS, IFNA1, FOLH1, ALYREF, DLG3, CALB2, PTMS, CHI3L2, PIK3CA, ADCY1, BTRC, CITED1, OSMR, MINK1, MUC15, CSK, MAP2K6, ATG7, TCP1, GRP, FES, FOXO3, KRT3, COL18A1, NOS1, HRAS, COL1A1, PLAAT1, CD34, BCL2, CDKN1A, DCK, KDM1A, SLC2A9, TAP1, MMP9, AKT1, KRT7, GGT1, AICDA, EIF4EBP3, PPIL1, RRAS, EZR, KIFBP, TEP1, ESR1, MAP3K1, RFC2, ESRRG, KARS1, SLC67A1, PKM, LMOD1, HDAC9, PLA2G4A, CTNNBL1, CDC42, AMIGO2, BRS3, SFN, KRT14, LGALS1, PTGES2, SYF2, SELP, PHYH, IFNG, FLT4, TGFBR2, MLEC, LGALS8, PI3, ADCY4, GC, TLR1, MUC1, RXRB, KRAS, POMT1, LILRB1, AURKA, SRC, CCNE1, ALPP, HIF1A, ARG2, CDK1, MAP3K2, PIWIL2, TNFRSF25, MS4A1, CDH16, WNT7A, SYP, MARCHF8, NCAM1, RBL1, CDKN2A, PLBD2, SGCB, CIITA, IER5, ICAM3, THY1, TERT, CTNNA1, KANK1, PTCH1, AXIN1, RARRES1, CPAP, MVP, TTR, BBS9, BMP3, TWIST1, NPRL3, CXCL8, PRRC2A, ZNRF3, HSD3B1, GSTM1, IGF1R, RASSF5, RAB23, DDIT3, FSD1L, BTN1A1, VTN, MAP2K1, BMP2, SMUG1, PPP1R13L, AREG, PRKAB1, NRP1, IL22, ATF7IP, SLC4A1, RAF1, HSPA4, H3C12, LTO1, NAE1, PXN, NQO1, NNMT, RPP40, IGF1, TRH, LRRK2, FUT8, GAS1, BIRC2, ANPEP, HOXB9, MBOAT1, SLC22A16, GSK3B, CD79B, DUSP1, SSTR3, TCF7L2, CDKN1C, SSPN, MDM4, STRBP, HLA-G, GLB1, E2F1, POT1, CDH4, SSTR1, IL18, NDRG3, TRIM24, PTK2, ERRFI1, PKD1L1, PTTG1, HMOX1, SRF, RPS6, VEGFC, RASA1, LTA, FTH1, ACKR3, FASLG, APC, NF1, HSD11B1, MMP1, PARP1, CISH, GRK5, SP1, SSR1, STIM1, TP53BP1, VSX1, PDGFD, CXCL10, ANK2, ESRRA, TNFSF10, DDR2, CMTR2, MUC6, KNG1, TSG101, CREB1, PFKM, TGFBR1, MT-ND2, TFF3, HSD17B1, NCOA4, SPINK5, ANXA5, COIL, TFCP2L1, NRP2, PLAT, MUC2, PIK3CD, BCR, PSG2, SH3PXD2A, EMSY, RNASEL, IFNA2, TIAM1, MMP3, SPANXB1, SOCS3, XRCC4, SCN10A, FXYD5, H4C14, TOP3A, MAPK1, STK4, PIAS1, CTSK, CDK6, DDR1, UQCRB, KDM5A, HES1, RPIA, MYB, TLR6, TERF2IP, STH, ERBB4, LEP, CYTL1, MSN, SOAT1, NQO2, COL11A1, AKAP9, VAT1, SLC34A2, RUNX3, VEGFA, FGF13, SOD1, MLH1, S100A1, MUC4, CAV3, CHEK2, SST, CLIP2, PATZ1, TAS2R38, CSNK1G2, ATF4, S100A6, FGF4, TPO, GPER1, CAPN5, LGALS3BP, CYP1A1, LYN, CLDN1, SOCS1, NDRG1, UBTF, FOXM1, NFIC, TEF, BCAR1, TRIT1, SMAD7, BAX, PROM1, CD68, NOX4, PCNA, PECAM1, ANXA3, CD14, PTPRC, RAP1A, IL22RA1, RASSF1, CHI3L1, ERCC5, GOT2, XRCC3, CRP, IL7R, MUC16, GH1, PC, PDC, FOXQ1, ITGA4, TFAP2A, SHOX2, MDK, VDR, HSPB1, DUSP4, CYCS, MAPK4, EPHB2, AK1, IL11, PDHA1, THRA, TYRO3, RASIP1, LEFTY2, F2, RHO, RIT1, SMAD6, ARAF, TBL1XR1, ERCC1, CCN2, CD274, TGFA, NAA15, LAT, IL11RA, CD5, PAK1, GBP2, VEGFD, CACNA1A, CAMK2B, CD163, FGFR1, NFKBIA, GLA, ABCD2, SOX9, STOML2, NOD2, PKP4, KRT8, ARHGEF28, CAV2, CD80, PDCD5, DAPK1, HMGA2, PHF19, PDPK1, CYP2R1, CARD9, ZNF135, KRT5, RUNX2, CXCR4, TRIM27, CEL, MAPK14, HGF, POSTN, VEGFB, MT1B, MARK3, RERE, ESR2, NFRKB, COL13A1, IGFBP6, RET, XDH, KRT1, PRRX1, KRT76, IMMT, TRIM33, PTK2B, TFF1, CYP17A1, ABCB6, REV1, CTLA4, ADCY5, PAPSS2, CCL2, IDH1, HLA-DRB1, TF, LEPR, GSTK1, SLC2A3, QPCT, NCOA2, MME, MSH2, CD36, PDGFA, FUT4, ZNF77, GAB1, INHBC, FLNC, PTTG1IP, RDH10, TEK, NUCLEOLIN, INS, CEACAM19, MAGIX, GPX6, SLC1A5, TKT, POU4F2, DYNLT3, GDNF, NOS3, PTHLH, FAF2, DHRS3, AGER, CTSB, EPO, HDAC5, DUOX1, HNF4A, JMJD6, SSTR5, OAS1, MDM2, EIF4EBP1, DHRS2, NME1, SLC17A4, KRT4, CLDN4, STOML1, HLA-F, SELE, CDK9, MAPK9, GPR3, TSHR, SRCIN1, NAPSA, TERF1, CA1, TCF7, KRT18, NTRK1, RPS6KB1, CYP27B1, TDG, GTF2I, LRP2, THRB, LGALS3, TGFB1, E2F4, FBN1, CFL1, ADORA1, CASP6, BAALC, S100A4, SSX1, LDHA, RPS6KA1, CDH6, CRTC2, PLCG1, GDF2, MMP25, NRGN, HBS1L, PPT1, PPP4C, RELA, IRF3, CAV1, ALDH1A2, DNTT, MFSD6, PEG10, HOXD4, SIK1, PTH, TFRC, MMP11, STK17B, ABL2, APOA1, SHC1, HSPD1, CLEC4G, HTT, CPQ, ADIPOQ, FTCD, S100P, KRT10, CASP2, MAP2K3, PAGE1, ANXA1, CYP19A1, NAT2, CFTR, TSHB, FGF5, MEN1, CYP24A1, WNT4, IL6, PCM1, PDGFC, TYMP, ACTR1A, MPPED2, VIM, EMD, LYVE1, MAPK3, ERCC6, WDR11, GAPDH, CKAP4, SLC4A4, HLA-A, CRABP1, BGLAP, XRCC1, AKAP13, KCNJ2, ESM1, ABCB1, GNAI1, GDE1, S100B, TP53, SSTR4, EP300, LRPAP1, HLA-DMA, FANCB, MAPKAPK2, PRKDC, MAPK6, MMP13, SERPINB2, ALOX5, ECM1, SUCLG1, CD101, CA9, SRD5A1, NPS, PCBP4, TFG, IVL, CD3E, TLR10, HDAC1, GSS, MPZL2, DKK3, PIK3CG, MTF1, SOX2, BRAF, ABCA1, FAM20A, MAP1LC3A, WNT2, SMAD3, MAP2K7, RAD51, ATM, MAP2K4, DPYD, TXN, PLK1, PSMB9, RRM2, DCLRE1C, FLT3, LPAR1, PAX5, TNFRSF1B, PTEN, MTOR, NT5E, SERPINA1, PRRT2, CD86, MLANA, SIRT3, RAP1GAP, MET, SOD2, PDGFRL, WDR3, MIB1, CXCL1, KDR, TPCN1, CHKA, IL1B, WNT6, LMNB1, GDF10, CAMK2G, STK11, PGR, SHBG, NR4A1, SLC2A4, CCL21, IL10, KRT19, RAG1, SLC45A2, CYP11B1, FGFR2, KLK15, PDCD1, OGG1, RNH1, IGF2, DAPK3, ERCC4, PNKD, JAK2, FAM13B, XIAP, FGF2, FBXO9, DCSTAMP, GJA1, ACTN1, HOXA7, B3GAT1, KIR3DS1, RBP1, DPEP1, RARB, CDH1, ZNRD2, GPT, MMUT, FCGR2A, SERPINB5, P4HB, CDK3, OIT3, ZHX2, SPRY2, RAPGEF1, NGFR, INSR, GLYAT, ITGAV, DPH1, DBT, IYD, CRTC1, PPARG, TIMP3, TFEC, CD19, EPHA2, TNFRSF11B, ALB, KRT20, ALDH1A1, PAX4, CERK, IGFBP5, CDK20, RAD51B, XAF1, GTF2IRD1, IL13, TGM3, EREG, RARS1, ELL, MMP8, STT3A, JUNB, MKI67, PLG, CCL20, CEACAM3, THBS1, GLMN, PLAU, ERBB2, TUBA1B, CD63, PTGS2, CTNND1, PLAUR, ADCY6, ACACA, GTPBP1, EXOSC1, APOC1, RAP1B, PLXNA2, ZNF384

Column: 1755-8794-7-S3-S3-S4.xlsx-ATC-SYMBOL
Genes (519): BRAF, TAT, TGFB3, FES, PGR, TOP1, CYP19A1, STK32C, CD4, CD8A, HIF1A, SPHK1, ALDH1A1, ESR1, SOAT1, HK2, CDK3, MAPK1, MMP7, F5, SAT1, ENO2, FOXM1, BOK, ACTN1, ADRA1B, SOCS3, VEGFC, CASP3, PTX3, MTA2, TRAF3IP2, TAF1, RHOT2, VEGFA, LDHB, LCN2, SSTR5, NUP62, LAMC2, AMFR, PIK3CA, TGM3, ICAM1, CXCL8, EGF, NR3C1, MCL1, MAPK10, TMEM37, GADD45G, DUSP26, STAT3, HRAS, TPCN1, CDK6, APAF1, RASSF1, RAN, FUT8, NTRK1, HGF, ACVRL1, RXRG, NOTCH1, INSL3, SRI, ALDH1B1, TERT, STMN1, AGFG1, AKT1, CCND3, CASP6, SNAI2, RAC1, ITGB1, AR, FGF2, ABCG2, RELA, BAG1, ITCH, SRC, MGMT, MAN2B1, CYCS, LEF1, CCND1, ABCB6, CD68, PTK2B, PIK3CG, L1CAM, PEBP1, TP53INP1, CD40LG, KRT1, NKX2-1, PLOD1, FN1, ADRA2B, ERBB4, CDSN, CEACAM3, MB, ATM, PPARG, CDK9, CAV1, VIM, ESRRB, BMF, REG3A, APOE, F2R, TWIST1, CCNB1, CA9, MAP3K2, CYBB, SOCS1, STAB2, EREG, GDI2, RET, PDGFRL, MRE11, PTPRU, DUSP6, COPS5, SOX9, LIF, SLC25A5, SLC6A7, HDAC10, INHBC, SOCS5, IKBKB, TNFSF10, FGF12, PTHLH, NEUROD1, NRBP1, GLB1, SOX2, RAD50, CEL, CEACAM19, TGFA, TCP1, TP63, CASP9, KRT17, LOX, MMP9, IL10, TMSB4X, AURKB, ILK, C3, DNTT, KIR3DS1, CD44, MAP1LC3A, DAPK1, CCNA2, AIF1, ERBB2, CDKN1A, SLC4A3, CABLES1, CFLAR, CRYAB, PCYT1A, TGFB1, MYC, CGB5, KRT7, RHOB, SERPINA3, INSR, SFN, MBTPS1, KIT, HDAC3, PIK3CD, NCOA4, CDK4, ESRRA, BBS9, CTSZ, NES, NOVA2, ADCY7, HBE1, POU2F1, EPHB2, HMGCR, ZNRD2, PROM1, JUN, TP73, KRT4, SGCB, FGF13, CLU, LGALS3, PAQR7, CXCL12, NPR1, IL1B, RXFP2, ABL1, SSTR4, YBX1, MAPK9, THBS1, FAS, KLF4, CSF1, DSTN, FTCD, MED1, NANOGP8, POMT1, BLMH, TNF, CYBA, OGFR, EIF2S1, CTSK, BECN1, FADD, SOD2, BCL2, RHOC, FGF5, AURKA, LDHA, RB1, CXCR4, CXCL1, SHC1, HMGA1, ATP5F1A, TAS2R38, PLD1, IL2RG, MAPK14, CDH5, TNFRSF10B, RASA1, NME1, SGSM3, CAMK2B, ATG7, MCM7, H3-4, HDAC9, MAPK7, PTGS1, DES, CHEK2, EIF1, RBL1, CSF3, CST3, IKBKG, PTEN, SLC45A3, PTCH1, TPO, EZH2, AMD1, MAP3K1, PIN1, CHGA, PTPRF, MUC1, DACT1, CD46, CREG1, CDKN2A, BCR, NFKB1, COL11A2, HLA-DRB5, PLAU, HDAC11, TKT, PPP1R13L, CASP8, EGFR, BAX, NUCLEOLIN, AIFM1, VEGFB, PLK1, PLAUR, SLC4A1, KRT13, FLT1, GCHFR, KCNH2, MVP, E2F1, CPAP, CHKA, MAP2K3, CSF2, SLPI, PTH, UCHL1, CD163, KRT20, IDH2, TIMP1, FUT4, KRT3, IL12A, IGF1R, GSS, PSMD9, EIF4E, PRB3, MCM5, PIK3CB, SMAD7, IGF1, CASP2, GOT2, CALCA, VEGFD, BIK, TXK, PXN, SLC26A4, KRT76, SKP2, AMT, FOXE1, TGFBR2, TK1, UBQLN1, PARP1, NUPR1, BLM, CTSB, AKAP1, MMP1, RNASE1, TP53, CDK2, DPP4, CDKN1B, SMAD2, IDH1, GLYAT, CREBBP, BSG, MAMLD1, CASP1, WNT4, FOXO4, HSPA8, PDGFC, IL6, ZEB1, CDK1, S100P, CCDC80, CYP2C8, TSHR, SP1, RBL2, KRT14, TCF7L2, SSTR2, SLC5A8, RHOA, CCNE2, VSX1, PAX8, CD79A, HMGA2, ERBB3, CDK19, SMARCB1, FOXA1, RPS6KB1, CEACAM7, MAP2K1, DDIT3, SSTR3, PKP4, ABCD2, TOP2A, RHOD, TOP2B, IL1A, TEP1, POMC, AIFM2, DUT, ESR2, MMP2, TENT4A, NFKBIA, UBE2C, BRD1, B3GAT1, KDR, TNFRSF10A, NPM1, MTOR, PDPK1, RBPJ, F8, SSTR1, RPS6, SLC2A1, CCNA1, ALB, DBT, ADAMTS1, MOK, EFNA5, RAF1, STXBP3, TG, SST, ABCB4, HMGB1, IL4, TNFRSF8, IL2RA, GGPS1, ALK, LEUTX, CHEK1, PDGFRB, MAPK8, PSMB6, MKI67, NOX4, SLC3A2, H3-3A, MAPK4, MAP2K2, DARS1, MYH14, MAPK3, HDAC1, MCM6, FOXO3, PCNA, CTNNB1, SEC23IP, CALCB, PECAM1, HDAC6, ODC1, MET, PIGF, STUB1, RERE, AURKC, AXIN1, ABCB1, SERPINB5, CHP1, MDM2, HDAC8, EP300, ANGPTL4, TFCP2L1, DFFB, ZHX2, NBN, CAT, BRD2, FASLG, GADD45A, POU5F1, SERPINA1, BCL2L1, MAPK15, TGFBR1, GEN1, E2F4, S100A1, CDH1, PPBP, ABCC1, GDF15, TRA, ADCY5, CSRP3, PPARA, KAT5, NFKBIL1, TSHB, KANK1, RNASE4, SLC5A5, BCL3, FGFRL1, PTK2, INSL6, PRRC2A, NRAS, ROCK1, PDGFA, S100A4, CMAS, HSPB2, BAIAP2L1, GFAP

Column: 1755-8794-7-S3-S3-S4.xlsx-FTC-SYMBOL
Genes (755): SIK1, TLR2, GOT2, TNFSF10, TBL1XR1, CRTC2, MMP2, LDLR, ADCY1, MYB, CD274, FEV, TLR1, ERCC5, S100B, PTEN, PECAM1, BIRC2, HBA1, XIAP, PRRT2, ANTXR2, ALB, SLCO2A1, EP300, PERP, CCND2, CTSD, F2, MBTPS1, MMP3, JUN, CYP27B1, MMP14, PDPN, MED1, SYP, SLC22A16, CD68, NID2, SH3PXD2A, IDH1, BGLAP, COPS5, PARP1, NME2, LRP5, SLC25A5, DSPP, MAPKAPK2, ENO1, ERCC1, BCL2, PTMA, BSG, HSPB2, FAM20A, RARRES1, PAX2, ERBB2, IVL, BCR, MT1G, TK1, FOXO3, SSTR5, ADCY4, GDF10, ITGAL, S100A4, ARG2, H3-4, CD1A, TYRP1, ZNRD2, PRKAR1A, GNAS, SLC5A8, MMP1, LGALS3, NCAM1, KRAS, VEGFA, DPP4, IGF2BP3, PIK3CG, INSR, SOD2, VCP, SHANK1, HMGA1, PEG10, GEMIN4, KAT5, PDE6B, TYR, INS-IGF2, CD74, NOS1, KDR, CYP19A1, FOSB, CISH, TFF2, GSK3B, PRDX2, HES1, VTN, HLA-DMA, COX8A, MKI67, TF, NOTCH1, SPANXB1, ADORA2A, RBP1, SMAD4, INS, BIRC5, MUTYH, STRBP, EGFR, CD276, APEX1, HOXA9, PTK2, ESRRA, FASLG, ERBB3, ACTN1, CPAP, IL17F, PLAU, HK3, TYRO3, MTSS1, KCNAB1, MRPS28, TPPP, PPBP, GSTK1, PDE4A, CEL, CEACAM19, CRTC1, RBL2, ADIPOQ, CD44, NOS3, CYP2R1, PDHA1, CALM3, NOS2, MGMT, CGA, KRT8, NAT2, CCND1, PC, TPO, TGFBR2, PKP4, FCGBP, ERBB4, SMAD3, KRT10, H2AC12, RARS1, MAPKAPK5, LPO, FHIT, LPAR2, GPER1, EFNA5, CD8A, ENPP1, HGF, CLDN7, ZHX2, ENPP2, IDH2, DBT, XRCC3, GSTT1, MARK3, FTCD, WNT2, DPH1, EPHA2, TEK, MME, SLC2A9, ANGPTL4, B3GAT1, GAL, LDHA, GSTP1, MDM2, SLC1A5, HBS1L, CHGA, ABL1, PTH, RAF1, ABCB1, GH1, RPS6KB1, ASAH1, GPT, GAPDH, NTS, FAS, CD3E, PPARA, TMEFF2, FGF5, PTMS, CDKN1C, KRT76, ANGPT2, PKM, VDR, IFNG, CERK, KRT17, SLC4A1, VSX1, TIMP2, NAMPT, SSRP1, GTF2IRD1, TRH, ETS1, PGR, ABL2, ELMO1, PAX8, COL4A5, SCN9A, MBOAT1, ABCD2, FANCA, RAD51, FGFR1, CLEC4G, MYO9A, MCAT, APAF1, PLXNA2, GRK5, ICAM2, IMMP2L, ANXA5, BCL2L1, RNH1, KRT13, LPAR1, MAP3K2, PPRC1, CKS2, PTTG1, DUOX1, AKT1, GLYAT, MCM2, MUC5AC, KNG1, RAP1A, TBX22, SSTR1, MAPK8, GNAI1, THRA, GRK2, OMA1, FLT1, CRP, LTA, GRB10, TERT, PIK3CB, KRT19, CD14, RNASE4, CTF1, CCNB1, HDAC8, NRGN, HMGB1, THBS1, CDK1, LMOD1, ADAT2, PRKAA1, NSG1, LIMA1, TCP1, HOPX, ZNF135, CLEC3B, CD2BP2, CASP8, RDH10, TNFRSF10B, PTGS2, RIT1, TM7SF2, TIMP4, CDCA5, GFPT1, BCL2A1, ABCA1, SERPINE1, SAP30BP, TNFSF11, RPP40, BRD1, MAPK6, ALDH1A2, ANXA2, PATZ1, SSTR3, ITIH5, MELTF, PLOD1, CD5, DIXDC1, SST, NEUROD1, FN1, MYC, TUBB, CCND3, FHL1, TFF1, CCR6, KRT1, ANGPT1, MRPS2, SCYL1, SGPP1, CDK7, S1PR3, KRT20, FUT4, IGH, STH, RASSF5, HLA-F, ATF4, POU5F1, MTOR, RHOT2, SCN10A, CITED1, CCL20, TOP2A, MCM3, TPCN1, CDKN1B, NLRP2, KITLG, PRKCA, ECD, BMP6, CSNK1G2, LCT, TSHB, SUCLG2, LGALS1, XRCC1, LIPC, NT5E, GSS, AMH, TP63, TG, EPHB4, NAGPA, SMAD6, QPRT, TNFRSF11B, WT1, IRF3, GDNF, KIR3DS1, VIM, GGT1, NFKBIA, TGFA, RET, SLC26A4, MAPKAPK3, COL18A1, PDGFRB, MMP11, IGFBP6, TXK, IGF1, SRI, CPQ, SLC45A2, CXCL8, ESR2, PI3, IMMT, FASN, KRT7, AURKB, POMT1, STUB1, TXNRD2, TEX2, MT1X, FOS, SYT2, LILRB1, S100A6, ACTB, GPC3, MIB1, NIBAN1, PDGFRA, KRT18, RAB23, RAD52, MAP2K4, S100A11, DPP7, TEP1, ENO2, MAP3K1, KRT4, RARB, CR1, SERPINA1, JUP, RXRA, KIFBP, CAMK2B, BAX, TUSC2, TP53BP1, FLNB, GSTM1, TLR4, RARA, ATF7IP, NTRK1, CCDC6, IGF1R, AURKC, CEACAM3, MMP9, ALPP, DCTN6, F2R, AKTIP, CTSK, MAPK14, NRAS, CP, STIM1, THRB, IL2, HOXD4, CCNE1, TNFRSF25, RRAS, PPP1R13L, MUC1, TIMP3, H2AX, GNB3, SPP1, ICAM1, RASSF1, CD86, ERCC4, CAMK2N1, CHRM1, BRAF, CD19, CKB, HSD11B1, EPHB2, GCHFR, MAPK9, RUNX1, LEP, APCDD1, FGF4, NUP62, NAE1, FXYD5, TSPO, CD80, FZD1, TGM4, MUC6, PHB1, BAIAP2L1, MET, PLAT, HMGA2, CASP3, FGD3, PDE1A, PSG2, NME1, H3-3A, TRIT1, PAX4, CAV1, CR2, FGF2, HIPK3, MMP7, ANPEP, CCN2, ALYREF, TNFRSF8, BPNT1, IL6, TGM3, PDE1C, SLC5A5, GTPBP1, CDK3, PLAUR, CAV2, CLDN10, CHKB, MAP2K7, ADCY5, TKTL1, WDR3, PLG, RRM2, MAPK4, EREG, GPR3, ITGAV, PLAAT1, CDK2AP2, CHEK2, PRL, KRT14, PRH2, PTGFR, GSTA2, SMUG1, KANK1, TUBA1B, ERCC6, HLA-DRB1, EGF, CD28, TKT, KRT3, RHO, PCNA, SMAD2, TGM2, HSD3B1, FSCN1, CALCA, PDPK1, TENM1, DPEP1, MRPL14, GTF2I, CD4, APC, CDH1, ESRRB, IL1B, VCL, DEPTOR, EGR2, GDF15, VEGFC, MAPK1, FUT1, POMC, NFIC, MEN1, STT3A, XRCC2, MAPK3, NCOA4, BRS3, UCHL1, NRG1, TAT, CMTR2, BAG1, GHSR, TFF3, BHLHE22, RXRB, RAD51B, SOD1, ITGA5, FGF13, CREG1, P4HB, CHKA, TSHR, TLN1, NTHL1, DIO1, NFKB1, SLC4A3, CARD9, SNAP25, NXPH2, PIK3CA, SP1, NUDT6, RAP2A, RBL1, S100A1, CREB1, GHRH, BMX, DUOX2, RASA1, CYP24A1, TAF1, FLT4, OGG1, KIT, MAPK10, TGFB1, SCG2, IFNA2, HDAC9, SSR1, S1PR1, TYMS, TRHR, RPSA, FGF1, CCNA2, NPR1, MINPP1, MS4A1, TP53, COX6A1, C6orf15, TWIST1, TFG, FOXE1, MCL1, PDGFA, CDK6, PTPRC, SNAPC4, ESR1, RB1, TDG, AR, THADA, IFNA1, DIO3, LYN, MAMLD1, ZNF77, AQP7, MAP2K2, SFN, TIMP1, IL18, GIP, MAN2B1, IGFBP5, CCNE2, FOLH1, EMCN, SMAD7, SPINK5, SSTR2, PTCH1, TBXT, MMP13, NKX2-1, GLMN, CASP9, CDKN1A, NR4A1, PTTG1IP, PCSK2, CTNNA1, CD34, HBE1, RELA, CA12, KRT16, SSTR4, SRD5A1, LMNA, VEGFD, MUC2, IGF2, CTLA4, DPYD, GSN, HLA-DQA1, BRD2, MMP10, GLUL, MYCN, RXRG, FCER2, DIO2, SHBG, TRIM2, TPSAB1, SIRT3, UQCRB, UGT1A1, IL2RA, PIK3CD, VHL, CYP1A1, WNT4, FGFR2, NF1, SSPN, CD1C, DAPK1, HMBS, HRAS, KRT5, PPARG, PDGFC, TEF, IGFBP3, DDIT3, CDKN2A, TYMP, SLC2A1, TNF, CXCR4, KRT80, SGCB, MYH10, MAP2K6, SERPINB2, RASIP1, ADRA1B, TRAF3IP2, MYD88, ITGB1

Column: 1755-8794-7-S3-S3-S4.xlsx-MTC-SYMBOL
Genes (570): GFRA4, PYY, PSIP1, COL2A1, IFNA1, ANXA2, BCL2L1, MAN2B1, ZEB2, PIK3CA, HRH2, ANTXR2, POMC, KRT19, NOTCH1, TSHB, PGPEP1, MAP2K6, REG3A, E2F3, ABCC1, LIPA, ZNF77, PGR, SRI, GFAP, CEL, VEGFA, FAS, ERAP1, CDKN2C, TMSB4X, RRAS, RBP3, GSK3B, BMF, ARTN, TG, SHH, TXK, LILRB1, SV2A, EGFR, EPHB2, PLCG1, CRH, IL12A, SPAG9, SHOX, UCN2, ERCC6, SLC25A5, NTRK3, ELK1, VIPR2, ABCB6, IGF2, ADCYAP1R1, SNRNP70, CALCB, TIMP2, ESR2, GFRA2, NRTN, EREG, B3GAT1, SOAT1, WT1, CD8A, CCKAR, CRP, CDK5, ESR1, CHGA, IFNA2, GPT, NME1, CCND1, NAE1, H2AX, SERPINE1, VEGFC, ADCY9, CD34, CD4, TNFRSF25, ADCYAP1, CXCL8, PPBP, CYP2F1, CIAO3, COL1A2, VIP, DAO, SPINK1, GCG, MAPK1, IL2, YAP1, SSTR3, DLL1, BCL2, SOS1, PIK3CG, AURKA, CDK2, WNT2, LNPEP, ADCY5, PROM1, LGALS3, MRPL58, JAK1, MKI67, PRKAA1, KLK3, PTPRU, NTRK1, MEN1, AHR, C1QL1, CEACAM7, GLI3, MT-CO2, RXFP2, SOD1, SLCO6A1, MT1A, KRT20, TP53INP1, CSF1R, FGF3, SLC5A5, AKT1, ITGB1, CASR, AIP, TNFRSF8, FOXP3, NFS1, ELL, PTGS1, RHOT2, GRHL3, ASCL1, CASP8, ITGB5, GH1, BLMH, FGF2, CASP7, AVP, MYCN, DYM, IAPP, PLEKHM1, GLMN, NF2, KLK4, PTCH1, NPY, PTTG1, NR1I3, ACE, EIF2AK3, PTGS2, PENK, RPS6KB1, ARC, RIPK2, PTH, WNT1, JUN, AMT, MMRN2, HNF4A, FLT1, KIF13B, MAPKAPK2, HDAC9, S100A1, ATP5MC3, SLC16A2, CDH1, RHBDF2, BIK, PTK2, TAC1, THBS1, PSPN, COL1A1, CD14, SPRY1, CD59, ELANE, ADCY6, BCAR1, CYP1A1, CD44, RASL12, SNED1, SLC10A1, CLTA, ODC1, TH, NME7, PPAT, ACTN1, LDHC, CDK5R1, FEV, PTPRC, AKAP1, CDKN2A, PDGFRB, AMD1, UROD, RLN1, ZNF267, CHGB, CCK, SCN10A, FGR, CITED1, PTPRA, NOTCH2, CASP3, IL6ST, SP1, PTP4A3, BAD, SULT4A1, GCM2, JAK2, SSR1, AOC1, CPAP, SERPINA1, GRB2, MOS, TNFRSF10A, VEGFD, CELA3B, GAST, NFKBIA, GAK, KRT4, RNASE4, GFRA3, SLC17A5, DKK4, INTU, INSL3, CDK20, GLI1, SPINK5, ADORA1, PSMC6, ALYREF, PIK3CD, CCDC6, DNTT, IFNG, DBT, CASP1, NTRK2, NUPR1, KRT1, NR0B1, CCNB1, SHC1, GSS, KRAS, PTHLH, YY1, SARDH, TKT, SIX1, WHR1, NCAM1, COX8A, IGFBP4, LRP5, KRT18, BCAS3, UCHL1, ELF3, GLB1, CSF2, HCCS, TP63, GRP, DOK1, COPS5, MMP2, PRL, CDK4, NF1, S100P, CDKN2B, E2F1, SRC, IL2RA, CHUK, DDR1, AFP, S100B, NKX2-1, SPARC, PCSK1N, IGF1R, RASA1, CCNH, TRIT1, CALCA, SLC3A2, CD5, FTCD, PTPN6, ZGLP1, MET, CA9, PTN, ABCC2, PSMD1, GEN1, MICU1, PAX6, CDKN1A, PSMD2, IFNA4, STAT3, TPCN1, ANXA5, GOT2, IL1B, RPS8, BTD, PPY, TSPO, SLC4A3, LFNG, PRLR, NDST1, NFIC, CDKN1B, IGF1, HBE1, VHL, PLXNA2, ENO2, DDC, TFPT, PTPN13, NFKB1, CDK8, SST, EIF4E, PI3, SLC18A2, CASP6, PRTN3, STAT1, MDM2, CREB1, FGFR4, FLT3, DIRAS1, PSG2, G6PD, LOXL2, PTPRF, FUT4, NRAS, ZNF22, DPYD, ERBB2, PARP1, PCNA, PTEN, PPT2, DCK, MYC, DEXI, RB1, MRS2, DOCK11, GZMB, IL4, CRTC2, CTNNB1, CLEC4G, SELL, KIT, PBX2, EGF, KNG1, NAT2, IKBKG, CKMT2, BRAF, TYMP, PECAM1, TNF, HCRT, TCEAL1, CASP9, TP53, GDNF, PLAU, FGF1, EDNRA, ABCB1, KDR, SSTR2, FER, PPARG, VIM, BAX, MUC16, PXN, MAP3K1, CAT, CASP2, PRRT2, CCKBR, BOK, E2F2, KRT31, NCOA4, CFLAR, TSHR, IKBKB, MAP2K1, TNNI3, CGB5, SGPL1, PDCD4, PNP, ACP3, INS, CGA, PLK1, DKK1, MAPK4, HGF, RREB1, ABL1, RELA, CPAMD8, LIF, GSTP1, ISG20, FOS, PCYT1A, HRAS, RPS6, TNC, F2, ZEB1, POU5F1, CCL21, RAPGEF4, STK4, SPANXB1, RAF1, GOLGA3, TENM1, GCGR, SCT, BCHE, TRH, BCL2L11, MAP2K3, PRSS1, MUC1, BCL2A1, EDNRB, RXFP1, ZNRD2, C8G, CRTC1, GAL, CALB1, CDK6, BHLHE22, KRT76, RAPGEF5, GHRH, PPP5C, SLC4A1, CEACAM5, BDNF, RAB11A, DICER1, PSEN2, BCL2L2, CDK10, FN1, DCTN6, TYMS, IFI16, CFDP1, MAPK6, TK1, BCL3, FLT4, ZHX2, CEACAM19, SCG2, TPO, LOC100507703, GLP1R, TFF1, CCR7, KRT3, HPGD, NCAM2, EDA, GH2, ESM1, OPN4, DNASE1L1, GRAP2, CALCR, IFNA8, CCN2, INSR, GFRA1, ASCL4, SSTR1, EIF4EBP1, ITGAV, PPA1, MTOR, SDHD, PAX8, SLC5A7, GNRH1, RBL2, TEP1, TGFB1, CEACAM3, CTSD, TUBA1A, CHEK1, PIK3CB, MAPK3, RET, PPARA, RPIA, ATIC, CAMP, NGF, SYP, ADCY7, NTS, GYPB, LEFTY2, TEK, DGCR2, SSTR5, GLI2, BMI1, LCT, CST3, NEK3, MAPK8, MBOAT1, CD55
